Gene lists read by software from the paper's tables and supplementary files (Rummagene). Names were converted to human gene symbols, whatever the organism studied; row order is not kept.

Genes (5): SLC2A1, PECAM1, ANPEP, ERG, CSPG4
Column: elife-105593.nxml-Author_response_table_1-Markers

Paper: PMC12266722
